Gene lists read by software from the paper's tables and supplementary files (Rummagene). Names were converted to human gene symbols, whatever the organism studied; row order is not kept.

Genes (660): A2M AARS1 ABCA1 ABCA8 ABCB1 ABCC1 ABCC4 ABCC5 ACAA1 ACE ACP2 ACTB ACTN1 ACTN4 ACVR1 ADAM10 ADAM12 ADAM15 ADAM17 ADAM9 ADCY3 ADCY6 ADCY7 ADCY9 ADGRA2 ADGRG1 ADGRL2 ADGRL4 ADRB2 AGPS AGRN ALCAM ALPL AMIGO2 ANO6 ANPEP ANTXR1 APLP2 APMAP APOB APOD ARSB ARSL ASAH1 ASPH ATF6B ATG9A ATL1 ATP1A1 ATP1B1 ATP1B3 ATP6AP1 ATP6V0A1 ATP6V0A2 ATRN AXL B3GLCT BCAM BCHE BMPR2 BPNT2 BRI3BP BSG BST1 BST2 BTN2A1 BTN3A3 C11orf24 C3 C6orf120 CACHD1 CACNA2D1 CADM1 CALR CALU CANT1 CANX CAPNS1 CCDC80 CCT4 CD109 CD14 CD151 CD274 CD276 CD302 CD33 CD44 CD46 CD47 CD55 CD58 CD59 CD63 CD68 CD74 CD82 CDC50A CDCP1 CDH11 CDH13 CDH2 CDH4 CDH6 CDSN CEACAM1 CEMIP2 CERCAM CHL1 CHPF2 CHST12 CLCN2 CLCN6 CLDND1 CLN3 CLPTM1 CLPTM1L CLTC CLU CNNM2 CNNM3 CNNM4 CNTN1 CNTN3 CNTNAP1 COL12A1 COL14A1 COL1A1 COL1A2 COL2A1 COL3A1 COL5A1 COL5A2 COL6A1 COL6A2 COL6A3 CP CPD CPM CREG1 CRELD2 CRIM1 CRTAP CSF1 CSPG4 CTSA CTSC CTSD CXADR DAG1 DCBLD1 DCBLD2 DCN DDR2 DISP2 DKK3 DNASE1L1 DPP4 DPP7 DSC2 DSG2 ECE1 EEF1D EFNA5 EFNB1 EFNB2 EGFR EMB EMILIN1 EMP3 ENG ENO1 ENPP1 EPDR1 EPHA2 EPHA4 EPHA5 EPHB1 EPHB2 EPHB4 ERAP1 ERAP2 ERBB2 ERGIC2 ERLIN1 ERMP1 ERO1A EXTL2 EXTL3 F11R F2R F3 FAM171A1 FAM174A FAM20B FAM234A FAM234B FAP FAS FAT1 FAT4 FBLN2 FBN1 FBN2 FCGRT FGA FGB FGFR1 FGL2 FICD FKBP10 FKBP14 FKBP7 FKBP9 FKRP FLG2 FLNA FN1 FSTL1 GAA GALNS GALNT1 GALNT5 GAPDH GBA1 GDF15 GFRA1 GGCX GGT7 GLA GLB1 GLCE GLG1 GLT8D1 GLT8D2 GMPS GNS GOLIM4 GOLM1 GOLM2 GPC1 GPI GPM6B GPNMB GPR107 GPR176 GPR39 GPRC5A GREM1 GRN GUSB GXYLT1 HEG1 HEXA HEXB HFE HGSNAT HLA-A HLA-B HLA-C HLA-DPA1 HLA-DPB1 HLA-DQA2 HLA-DRA HLA-DRB1 HLA-E HLA-F HNRNPK HNRNPU HS2ST1 HSD17B2 HSP90AA1 HSP90AB1 HSP90B1 HSPA13 HSPA8 HSPD1 HSPG2 HYAL2 HYOU1 ICAM1 ICAM5 IDH2 IFI30 IGDCC4 IGF1R IGF2R IGFBP3 IGSF3 IGSF8 IL17RA IL1RAP IL4R IL6ST ITFG1 ITGA1 ITGA11 ITGA2 ITGA3 ITGA4 ITGA5 ITGA6 ITGA7 ITGAV ITGB1 ITGB3 ITGB5 ITGB6 ITGB8 ITM2B ITPR1 ITPR3 ITPRIP JAM2 JAM3 KIAA0319L KIDINS220 KIRREL1 KITLG KRT1 L1CAM LAMA4 LAMB1 LAMB2 LAMB3 LAMC1 LAMP1 LAMP2 LDLR LEMD2 LGALS3BP LGMN LIPA LMAN2 LMAN2L LMBRD1 LMBRD2 LMF2 LMNA LNPEP LOX LRP1 LRP10 LRPAP1 LRRC15 LRRC8A LRRC8C LRRN4CL LSAMP LTBP1 LTF LY6K M6PR MAN2A1 MAN2A2 MAN2B1 MARCKS MCAM MELTF MET METTL9 MFAP4 MFGE8 MGAT4B MGAT5 MIA3 MICA MINPP1 MME MMGT1 MOXD1 MPO MPZL1 MRC2 MRGPRF MXRA8 MYH9 MYL6B MYOF NAALADL2 NAGA NAGLU NAGPA NCAM1 NCEH1 NCLN NCSTN NECTIN1 NECTIN2 NECTIN3 NEGR1 NEO1 NFASC NID2 NOP56 NOTCH1 NOTCH2 NPC1 NPR2 NPTN NRP1 NRP2 NT5E NTM ORM1 OSMR OSTM1 P3H1 P4HA1 P4HA2 PA2G4 PANX1 PBXIP1 PCBP2 PCBP3 PCDH18 PCDH7 PCDHGB5 PCDHGC3 PCYOX1 PDCD1LG2 PDGFRA PDGFRB PFN1 PGAP6 PHB2 PIGG PIGS PIGT PKD2 PLAT PLAU PLAUR PLBD2 PLD3 PLOD1 PLOD2 PLOD3 PLP2 PLPP1 PLPP2 PLPP3 PLXNA1 PLXNA3 PLXNB1 PLXNB2 PLXNB3 PLXND1 PMEPA1 PNPLA6 PODXL PODXL2 POFUT2 POGLUT3 PON2 PPIB PPT1 PRKCSH PRNP PROCR PRSS23 PSAP PTBP1 PTGFRN PTGS2 PTK7 PTPRA PTPRF PTPRG PTPRJ PTPRK PTPRM PTPRS PTTG1IP PVR PXDN QSOX1 QSOX2 RAB5C RALY RCN1 RCN3 RECK RELL1 RHBDF2 RNF149 ROBO1 ROR2 RPL17 RPL18 RPL19 RPL21 RPL27A RPL28 RPL3 RPL32 RPL35 RPL35A RPL37A RPL9 RPLP2 RPN1 RPN2 RPS15A RPS23 RSL1D1 RTN4 S1PR1 S1PR2 S1PR3 SCARB1 SCARB2 SCARF2 SEC22B SEL1L SEMA3A SEMA4C SEMA4D SEMA7A SERINC1 SERPINA1 SERPINB2 SERPINE2 SERPINH1 SGCB SGCD SGCE SIDT2 SIL1 SLC11A2 SLC12A2 SLC12A6 SLC12A7 SLC12A9 SLC14A1 SLC15A4 SLC19A1 SLC1A3 SLC1A4 SLC1A5 SLC23A2 SLC26A2 SLC26A6 SLC29A1 SLC2A1 SLC2A13 SLC38A1 SLC38A9 SLC39A10 SLC39A14 SLC39A6 SLC3A2 SLC43A3 SLC44A1 SLC44A2 SLC4A2 SLC4A7 SLC5A3 SLC6A15 SLC6A6 SLC6A9 SLC7A1 SLC7A2 SLC7A5 SLC8A1 SLC9A1 SLC9A7 SLC9D1 SLIT2 SMPD1 SNRPD2 SORT1 SPPL2A SPPL2B SQOR SSR1 ST3GAL1 STIM1 STS STT3A STT3B SUMF1 SV2A SYPL1 TAGLN2 TEK TF TFPI2 TFRC TGFB1 TGFBR2 TGFBR3 THBS1 THSD4 THY1 TIE1 TIMP1 TLR3 TM9SF1 TM9SF3 TMED4 TMED7 TMED9 TMEM106B TMEM131 TMEM132A TMEM179B TMEM181 TMEM63A TMEM63B TMEM87A TMEM87B TMEM94 TMPO TMX3 TMX4 TNC TNFRSF11B TOR1AIP1 TOR1AIP2 TOR1B TPBG TPI1 TPP1 TRAP1 TRHDE TRPC6 TRPV2 TSPAN14 TSPAN2 TSPAN31 TSPAN4 TSPAN6 TSPAN9 TTC17 TTYH3 TUBA4A TUBB TUBB6 TXNDC15 UBA1 UGGT1 UGGT2 UGT8 ULBP2 ULBP3 UQCRC2 VAMP5 VASN VCAM1 VDAC1 VDAC2 VIM VSIR WNT5A XRCC6 YBX1 YWHAQ ZC3HAV1 ZDHHC5
Column: 43018_2023_712_MOESM2_ESM.xlsx-Supplementary_Table_1-Unnamed_4

Genes (667): A2M AARS1 ABCA1 ABCA8 ABCB1 ABCC1 ABCC4 ABCC5 ACAA1 ACE ACP2 ACTB ACTN1 ACTN4 ACVR1 ADAM10 ADAM12 ADAM15 ADAM17 ADAM9 ADCY3 ADCY6 ADCY7 ADCY9 ADGRA2 ADGRG1 ADGRL2 ADGRL4 ADRB2 AGPS AGRN ALCAM ALPL AMIGO2 ANO6 ANPEP ANTXR1 APLP2 APMAP APOB APOD ARSB ARSL ASAH1 ASPH ATF6B ATG9A ATL1 ATP1A1 ATP1B1 ATP1B3 ATP6AP1 ATP6V0A1 ATP6V0A2 ATRN AXL B3GLCT BCAM BCHE BMPR2 BPNT2 BRI3BP BSG BST1 BST2 BTN2A1 BTN3A3 C11orf24 C3 C4A C6orf120 CACHD1 CACNA2D1 CADM1 CALR CALU CANT1 CANX CAPNS1 CCDC80 CCT4 CD109 CD14 CD151 CD274 CD276 CD302 CD33 CD44 CD46 CD47 CD55 CD58 CD59 CD63 CD68 CD74 CD82 CDC50A CDCP1 CDH11 CDH13 CDH2 CDH4 CDH6 CDSN CEACAM1 CEMIP2 CERCAM CHL1 CHPF2 CHST12 CLCN2 CLCN6 CLDND1 CLN3 CLPTM1 CLPTM1L CLTC CLU CNNM2 CNNM3 CNNM4 CNTN1 CNTN3 CNTNAP1 COL12A1 COL14A1 COL1A1 COL1A2 COL2A1 COL3A1 COL5A1 COL5A2 COL6A1 COL6A2 COL6A3 CP CPD CPM CREG1 CRELD2 CRIM1 CRTAP CSF1 CSPG4 CTSA CTSC CTSD CXADR DAG1 DCBLD1 DCBLD2 DCN DDR2 DISP2 DKK3 DNASE1L1 DPP4 DPP7 DSC2 DSG2 ECE1 EEF1A1 EEF1D EFNA5 EFNB1 EFNB2 EGFR EMB EMILIN1 EMP3 ENG ENO1 ENPP1 EPDR1 EPHA2 EPHA4 EPHA5 EPHB1 EPHB2 EPHB4 ERAP1 ERAP2 ERBB2 ERGIC2 ERLIN1 ERMP1 ERO1A EXTL2 EXTL3 F11R F2R F3 FAM171A1 FAM174A FAM20B FAM234A FAM234B FAP FAS FAT1 FAT4 FBLN2 FBN1 FBN2 FCGRT FGA FGB FGFR1 FGL2 FICD FKBP10 FKBP14 FKBP7 FKBP9 FKRP FLG2 FLNA FN1 FSTL1 GAA GALNS GALNT1 GALNT5 GAPDH GBA1 GDF15 GFRA1 GGCX GGT1 GGT7 GLA GLB1 GLCE GLG1 GLT8D1 GLT8D2 GMPS GNS GOLIM4 GOLM1 GOLM2 GPC1 GPI GPM6B GPNMB GPR107 GPR176 GPR39 GPRC5A GREM1 GRN GUSB GXYLT1 HEG1 HEXA HEXB HFE HGSNAT HLA-A HLA-B HLA-C HLA-DPA1 HLA-DPB1 HLA-DQA2 HLA-DRA HLA-DRB1 HLA-DRB3 HLA-E HLA-F HNRNPK HNRNPU HP HS2ST1 HSD17B2 HSP90AA1 HSP90AB1 HSP90B1 HSPA13 HSPA8 HSPD1 HSPG2 HYAL2 HYOU1 ICAM1 ICAM5 IDH2 IFI30 IGDCC4 IGF1R IGF2R IGFBP3 IGSF3 IGSF8 IL17RA IL1RAP IL4R IL6ST ITFG1 ITGA1 ITGA11 ITGA2 ITGA3 ITGA4 ITGA5 ITGA6 ITGA7 ITGAV ITGB1 ITGB3 ITGB5 ITGB6 ITGB8 ITM2B ITPR1 ITPR3 ITPRIP JAM2 JAM3 KIAA0319L KIDINS220 KIRREL1 KITLG KRT1 L1CAM LAMA4 LAMB1 LAMB2 LAMB3 LAMC1 LAMP1 LAMP2 LDLR LEMD2 LGALS3BP LGMN LIPA LMAN2 LMAN2L LMBRD1 LMBRD2 LMF2 LMNA LNPEP LOX LRP1 LRP10 LRPAP1 LRRC15 LRRC8A LRRC8C LRRN4CL LSAMP LTBP1 LTF LY6K M6PR MAN2A1 MAN2A2 MAN2B1 MARCKS MCAM MELTF MET METTL9 MFAP4 MFGE8 MGAT4B MGAT5 MIA3 MICA MINPP1 MME MMGT1 MOXD1 MPO MPZL1 MRC2 MRGPRF MXRA8 MYH9 MYL6B MYOF NAALADL2 NAGA NAGLU NAGPA NCAM1 NCEH1 NCLN NCSTN NECTIN1 NECTIN2 NECTIN3 NEGR1 NEO1 NFASC NID2 NOP56 NOTCH1 NOTCH2 NPC1 NPR2 NPTN NRP1 NRP2 NT5E NTM ORM1 OSMR OSTM1 P3H1 P4HA1 P4HA2 PA2G4 PANX1 PBXIP1 PCBP2 PCBP3 PCDH18 PCDH7 PCDHGB5 PCDHGC3 PCYOX1 PDCD1LG2 PDGFRA PDGFRB PFN1 PGAP6 PHB2 PIGG PIGS PIGT PKD2 PLAT PLAU PLAUR PLBD2 PLD3 PLOD1 PLOD2 PLOD3 PLP2 PLPP1 PLPP2 PLPP3 PLXNA1 PLXNA3 PLXNB1 PLXNB2 PLXNB3 PLXND1 PMEPA1 PNPLA6 PODXL PODXL2 POFUT2 POGLUT3 PON2 PPIB PPT1 PRKCSH PRNP PROCR PRSS23 PSAP PTBP1 PTGFRN PTGS2 PTK7 PTPRA PTPRF PTPRG PTPRJ PTPRK PTPRM PTPRS PTTG1IP PVR PXDN QSOX1 QSOX2 RAB5C RALY RCN1 RCN3 RECK RELL1 RHBDF2 RNF149 ROBO1 ROR2 RPL17 RPL18 RPL19 RPL21 RPL27A RPL28 RPL3 RPL32 RPL35 RPL35A RPL37A RPL9 RPLP2 RPN1 RPN2 RPS15A RPS23 RSL1D1 RTN4 S1PR1 S1PR2 S1PR3 SCARB1 SCARB2 SCARF2 SEC22B SEL1L SEMA3A SEMA4C SEMA4D SEMA7A SERINC1 SERPINA1 SERPINB2 SERPINE2 SERPINH1 SGCB SGCD SGCE SIDT2 SIL1 SIRPA SLC11A2 SLC12A2 SLC12A6 SLC12A7 SLC12A9 SLC14A1 SLC15A4 SLC19A1 SLC1A3 SLC1A4 SLC1A5 SLC23A2 SLC26A2 SLC26A6 SLC29A1 SLC2A1 SLC2A13 SLC38A1 SLC38A9 SLC39A10 SLC39A14 SLC39A6 SLC3A2 SLC43A3 SLC44A1 SLC44A2 SLC4A2 SLC4A7 SLC5A3 SLC6A15 SLC6A6 SLC6A9 SLC7A1 SLC7A2 SLC7A5 SLC8A1 SLC9A1 SLC9A7 SLC9D1 SLIT2 SMPD1 SNRPD2 SORT1 SPPL2A SPPL2B SQOR SSR1 ST3GAL1 STIM1 STS STT3A STT3B SUMF1 SV2A SYPL1 TAGLN2 TEK TF TFPI2 TFRC TGFB1 TGFBR2 TGFBR3 THBS1 THSD4 THY1 TIE1 TIMP1 TLR3 TM9SF1 TM9SF3 TMED4 TMED7 TMED9 TMEM106B TMEM131 TMEM132A TMEM179B TMEM181 TMEM63A TMEM63B TMEM87A TMEM87B TMEM9 TMEM94 TMPO TMX3 TMX4 TNC TNFRSF11B TOR1AIP1 TOR1AIP2 TOR1B TPBG TPI1 TPP1 TRAP1 TRHDE TRPC6 TRPV2 TSPAN14 TSPAN2 TSPAN31 TSPAN4 TSPAN6 TSPAN9 TTC17 TTYH3 TUBA4A TUBB TUBB6 TXNDC15 UBA1 UGGT1 UGGT2 UGT8 ULBP2 ULBP3 UQCRC2 VAMP5 VASN VCAM1 VDAC1 VDAC2 VIM VSIR WNT5A XRCC6 YBX1 YWHAQ ZC3HAV1 ZDHHC5
Column: 43018_2023_712_MOESM2_ESM.xlsx-Supplementary_Table_1-Unnamed_5

Paper: PMC10965441
